Paper: PMC10779679
Gene lists read by software from the paper's tables and supplementary files (Rummagene). Names were converted to human gene symbols, whatever the organism studied; row order is not kept.

Column: ijms-25-00680.nxml--Gene_Name
Caption: of detection. We established a list of specific and common circRNAs, as displayed in **Table 1**  Selected specific circRNAs and their annotationsPROX1IQSEC1CDYLZKSCAN1CARD6PLXNA2FKBP8ERCC6L2FIRREZMYND8FUT8SERPINE 1LPAR1ABHD14BHNRNPA BHAS2FAT1
Genes (14): ABHD14B, CARD6, CDYL, ERCC6L2, FAT1, FKBP8, FUT8, HAS2, IQSEC1, LPAR1, PLXNA2, PROX1, ZKSCAN1, ZMYND8
